Paper: PMC8305866 (part 1 of 2)
Source: Rummagene, which extracts columns of genes from supplementary tables. Genes are given as human symbols even where the study used another organism, and not in the table's order.

Column: 13041_2021_832_MOESM4_ESM.xlsx-Minimum_vs_Autopsy-Gene_ID
Caption: differentially expressed genes (16 up-regulated and 22 down-regulated) in MIN vs autopsy; 325 DEGs (22**4**)  Additional file 4. List of significantly altered genes analyzed by DESeq 2
Genes (86): AMH, NPIPA5, HSPA1A, OGN, DNAJB1, CDH7, SLCO4A1, PCDH11X, ACTG2, BCO2, MLKL, H2AC6, PLD4, LHX9, SLC32A1, UCP3, CX3CR1, IGFLR1, HGFAC, NET1, DHRS9, IGF2, SLFNL1, ADCY10, HBB, GPR34, SERPINH1, DOK3, CLEC18B, PCDHA11, G0S2, SPR, HSPA6, H2BC21, RSAD2, CYP21A2, LSMEM1, FBLN2, MOXD1, PCDHA5, HSPA1B, SUCNR1, CCNA2, NMU, HSPB1, GCNA, TGIF1, C2CD4B, P2RY13, IGSF10, NPIPB6, GSDMB, CSF3, UBE2C, MS4A14, NPIPB12, FLACC1, LTA, NOMO3, PCDH11Y, FOXJ1, CLK1, TRIM29, DNASE1L2, ITGAV, GDPD3, BAG3, KIF25, GNLY, GPC3, NPY2R, FOSL1, RESP18, MPEG1, PRB2, NFKB2, PLBD2, H2BC5, FCGR2B, ST6GALNAC2, SOCS3, CEL, PCDHGA5, ANGPT2, ADGRE1, CCDC194

Column: 13041_2021_832_MOESM4_ESM.xlsx-Minimum_vs_Autopsy-Gene_Name
Caption: differentially expressed genes (16 up-regulated and 22 down-regulated) in MIN vs autopsy; 325 DEGs (22**4**)  Additional file 4. List of significantly altered genes analyzed by DESeq 2
Genes (88): TRIM29, BAG3, NET1, PCDH11Y, FCGBP, PRB2, ACTG2, HSPA1A, BCO2, NFKB2, CCNA2, SLC32A1, SUCNR1, H2BC21, HSPA1B, FOSL1, H2BC5, SLCO4A1, MPEG1, NPIPB3, LTA, CX3CR1, GPR34, GCNA, NPY2R, ST6GALNAC2, LHX9, GNLY, ITGAV, CYP21A2, DNASE1L2, OGN, PLD4, SPR, MEF2B, HSPB1, IGFLR1, RSAD2, HGFAC, CSF3, UBE2C, HSPA6, P2RY13, TGIF1, IGSF10, UCP3, C2CD4B, SLFNL1, PCDHA5, DHRS9, RESP18, NPIPB6, IGF2, PLBD2, FLACC1, FCGR2B, ANGPT2, NOMO3, LSMEM1, SERPINH1, ADCY10, PCDHA11, NMU, FBLN2, FOXJ1, PCDH11X, CLK1, NPIPA5, CCL3, CLEC18B, ADGRE1, CDH7, H2AC6, KIF25, PCDHGA5, MS4A14, MOXD1, GDPD3, DOK3, G0S2, GPC3, AMH, DNAJB1, HBB, CEL, MLKL, SOCS3, GSDMB

Column: 13041_2021_832_MOESM4_ESM.xlsx-Maximum_vs_Autopsy-Gene_ID
Caption: differentially expressed genes (16 up-regulated and 22 down-regulated) in MIN vs autopsy; 325 DEGs (22**4**)  Additional file 4. List of significantly altered genes analyzed by DESeq 2
Genes (411): ACP7, TYMS, ADAMTS4, STAP2, KRT14, HHIP, PCDHGB4, NRIP1, ADGRE5, PLA2G4A, CYB5R2, ADGRE1, MSX2, ALLC, EDN1, MCAM, GIMAP6, GJB1, LSMEM1, ANLN, ZNF578, SH3BP5, RNASE1, SLAIN1, SGK1, FGF17, RHOU, ESPN, TRAM1, EME2, MEF2A, ADCY10, FAM89B, FXYD2, ELF1, NCAPG2, GPR34, QNG1, FOXJ1, LIMD2, ANGPTL2, MAN2A2, GSDMB, SLC7A9, CCDC194, TMEM125, BCHE, KLHL17, PPP1R14A, GPR17, PLEKHH1, PCDHGA9, FOLH1, CERS2, MATN3, TANC1, FAM107B, CDCA3, GNB3, GDPD3, NET1, MROH6, DRC7, TMTC2, STK36, FSTL3, CYP21A2, BORCS8, MRI1, GPR62, P2RY12, PCSK6, TNC, P3H3, TMEM209, ZNF814, REEP3, G0S2, PROK1, TRIB3, DCHS1, OLR1, NANOS2, P2RY11, PSPN, IZUMO1, FAM133A, BTBD16, LIPA, LTA, TRIM59, HELZ2, FADD, MYL7, C21orf91, OCLN, HSPA1B, SEMA3E, PCDHGA5, SYPL1, CCDC24, TTC21A, FAM186A, ORM2, ERMN, KRTDAP, TEK, CEPT1, STRN, SRGAP2B, GRHL2, MYRF, SLC12A2, ENPP2, CD82, LAMP2, TGFBR2, TNFRSF18, HCFC1R1, AGPAT2, DNAJB1, HDAC10, SIX4, HSPA6, ZNF358, NPC1, POFUT1, BRF2, C17orf113, ENPP4, GPR160, YJEFN3, CRYBG3, WSB1, TMCC3, GLIS1, CMTR2, CFAP251, ONECUT2, NOP2, UGT8, PLLP, C1GALT1C1L, KLF11, DNAJC22, PRB1, TGFA, CLDN9, CNDP1, PCDHA6, ABCA8, PPM1E, ITGA2, LAMA2, COL9A3, SLC31A2, NPIPB12, ENDOD1, ZGLP1, ADAM33, MMP17, FLACC1, SLC12A4, CORO1C, EFNA3, CRISPLD1, ITGB1, KDR, DHRS9, NKAPL, RETSAT, WDR44, OVGP1, VRK2, CCDC181, GPR19, BMP8B, PDPR, ZNF518A, TCP11L2, SLC25A41, EDIL3, TUBB4A, ST18, FRMD4B, ZRSR2, OR2H2, ZNF141, CREB3L3, RUSF1, EVI2A, IGFBP5, LTK, CMTM5, KLHL32, ASGR2, THBS3, CECR2, TF, PDE1C, SNX32, CD9, S1PR5, INAFM2, PGM5, TCOF1, KCNH8, IARS2, CARTPT, AMH, HSD11B1, DNAJC14, TMEM255A, RPAP3, AK1, PLBD2, DOCK10, ITM2A, KLHL4, STARD6, LILRA4, MOB3B, HES7, LGR5, PDGFRA, VCAN, HGFAC, PLK5, HEG1, VPREB3, RNF125, GCLC, SLFN5, PACC1, GPD1, MAML3, MOXD1, CARNS1, PCDHB15, GAGE10, ZNF737, SORCS2, CEL, ITGAV, SYT11, KCNK10, ABCA7, CAVIN2, DOK3, GALNT15, H1-2, JSRP1, GLDN, PCDHA11, METTL26, MEGF10, DBNDD2, NPIPA5, GLIPR2, SUPV3L1, NPIPA3, SH3TC2, CHST6, FTCDNL1, MOSPD2, TBC1D12, MAGT1, DGKA, TMEM144, PRR18, VCAM1, RNF13, TTLL11, AOC2, HSPA2, NBPF3, NAA10, ZNF155, EFCAB12, OPALIN, SUCNR1, WFIKKN1, GLI4, SGK2, CD8B2, HSPB1, DNAH17, TMEFF1, NQO1, SLC35B2, PLPPR1, ODAD4, ITPRIPL2, PTPRJ, TMEM191C, DERL3, SPR, TAGAP, PCDHGC4, KLHL11, FXYD7, CCDC120, TTYH2, YIPF5, ZC3H11B, CX3CR1, PCDHGB7, PRRG1, NOMO3, MKI67, CLDN11, TMEM39B, ODAD3, PCDHGA11, LURAP1, PLP1, RELL1, RRM1, RECK, ADAMTSL3, DNAH8, TXNDC5, SLFNL1, C6orf136, AMOTL2, TRAM1L1, SLC45A3, CPED1, MYBPC1, HBB, TRIP13, HSPA1A, MAG, ZNF727, ZDHHC20, COL4A5, SAMD9, AZU1, SFRP4, KDM6A, ATP11A, ZFHX2, QRICH2, ST6GALNAC3, MYH11, DNMT3B, PIGO, QTRT1, NR1D1, CC2D1A, CPO, SPOCK3, CALML6, SH3RF2, NXPH2, MIGA1, PRIM1, SBSN, GRM6, PABPN1, INTS2, SELENOP, UCN, NPIPA1, SLC6A6, PIGK, GPR37, TMC7, NHLH2, NTN1, S1PR2, SEMA5A, SMG8, KANK4, ENPP6, MSX1, PMM2, CTTNBP2, SEMA4C, KLK14, SLFN12, ATXN7L2, PCDHAC2, LDB3, SPTLC1, CYP3A4, SPTBN5, ZNF366, CALHM5, TMEM52, CCN2, S100A7, DIPK1C, TMEM86A, ADGRG6, MADCAM1, FAM229A, TMTC4, OLIG2, PHLDB1, RNF207, LPCAT2, CNP, TNFAIP6, PLEKHG4B, TMEM278, PEX1, TSPAN15, SINHCAF, ARMH1, NOP58

Column: 13041_2021_832_MOESM4_ESM.xlsx-Maximum_vs_Autopsy-Gene_Name
Caption: differentially expressed genes (16 up-regulated and 22 down-regulated) in MIN vs autopsy; 325 DEGs (22**4**)  Additional file 4. List of significantly altered genes analyzed by DESeq 2
Genes (415): NPIPA5, HES7, VCAM1, NTN1, SYT11, FLACC1, TMC7, MYBPC1, CD9, GALNT15, TCOF1, CHST6, SLFNL1, NQO1, GLI4, LAMP2, ACP7, SGK2, COL9A3, HBB, ITGB1, INAFM2, HELZ2, KRTDAP, RRM1, SELENOP, NOP2, PCDHGA5, CARNS1, ST18, ITPRIPL2, TMEM209, MOSPD2, RELL1, SLFN5, BRF2, KCNH8, HSPA1B, KDM6A, FXYD7, TRIM59, ONECUT2, ADCY10, PDE1C, SLFN12, PCDHGA11, DRICH1, PIGK, TMEM125, TRIB3, FGF17, SH3BP5, TMEM278, MAML3, ENDOD1, METTL26, SORCS2, GIMAP6, DIPK1C, SEMA4C, YIPF5, CORO1C, QNG1, PLPPR1, PCDHGB7, TCP11L2, AK1, ANLN, MADCAM1, RHOU, SGK1, TMTC2, MYL7, RUSF1, LTA, SIX4, SAMD9, TMEFF1, NAA10, VPREB3, SPR, DBNDD2, RNASE1, NPIPA3, TTC21A, TXNDC5, PLP1, STRN, TAGAP, FCGBP, REEP3, CALML6, IARS2, CTTNBP2, FAM133A, ENPP4, PMM2, KLHL17, PDGFRA, GPR62, TGFA, ZDHHC20, ZNF366, PGM5, LIMD2, NCAPH2, GPR37, SLC12A2, SPTLC1, GRHL2, OVGP1, FAM186A, SLC35B2, DERL3, TF, TMEM86A, PROK1, SH3RF2, G0S2, EME2, FOLH1, ASGR2, IQCJ-SCHIP1, HHIP, ZFHX2, TMEM255A, CLDN11, CYP3A4, GNB3, HDAC10, SEMA3E, KCNK10, CCDC24, GAGE10, FAM107B, MSX2, SLC7A9, LILRA4, PRRG1, ITM2A, SINHCAF, NRIP1, DNAJC22, SRGAP2B, PCDHGB4, ZNF737, UGT8, TMCC3, GLIPR2, ZNF578, DRC7, ADGRE1, P3H3, COL4A5, ITGAV, SLC31A2, OR2H2, KRT14, KLHL32, NET1, TMEM39B, LAMA2, NHLH2, PPM1E, TRIP13, MMP17, CNDP1, RETSAT, MYH11, SUPV3L1, IZUMO1, GCLC, PHLDB1, ZRSR2, GPR34, ITGA2, GPR160, SEMA5A, WFIKKN1, ODAD3, TMTC4, EDN1, CFAP251, CPED1, EFNA3, TNFRSF18, ST6GALNAC3, CREB3L3, NPC1, DNAH8, TANC1, GRM6, HSD11B1, ADAMTS4, GLDN, TGFBR2, CC2D1A, KLHL4, PCDHAC2, NXPH2, CD82, CYP21A2, FSTL3, CARTPT, PCDHGC4, LSMEM1, TNFAIP6, PCDHA11, YJEFN3, CD8B2, SMG8, DNAH17, H1-2, GPR19, NCAPG2, EDIL3, CPO, PCDHB15, IGFBP5, ABCA7, CECR2, MATN3, CCN2, ZNF385C, CX3CR1, BTBD16, S1PR2, NOMO3, ZNF155, RECK, VRK2, C6orf136, PLBD2, GSDMB, LDB3, NR1D1, LPCAT2, TEK, S100A7, TSPAN15, GLIS1, AZU1, OLIG2, ODAD4, PRR18, SLC6A6, CLDN9, PLA2G4A, MEF2A, S1PR5, CCDC120, SLC25A41, PSPN, CRYBG3, LGR5, MYRF, SYPL1, UCN, GPD1, ANGPTL2, PRB1, WDR44, MAG, BCHE, ZGLP1, CEL, DNMT3B, FTCDNL1, HCFC1R1, GJB1, FAM89B, CEPT1, PPP1R14A, PCDHGA9, SLC45A3, HSPA1A, OPALIN, QRICH2, CMTR2, MKI67, MOB3B, MOXD1, EVI2A, PLK5, TMEM191C, RNF125, SNX32, MRI1, PLEKHG4B, ESPN, EFCAB12, INTS2, TYMS, SFRP4, ORM2, SUCNR1, DOCK10, ZNF518A, ATXN7L2, PLLP, HSPB1, HSPA6, CYB5R2, MRM1, TTYH2, CNP, FOXJ1, CMTM5, VCAN, KANK4, PDPR, LURAP1, KLK14, DNAJC14, PIGO, NPIPA1, THBS3, TUBGCP5, ENPP6, NKAPL, MCAM, TMEM144, MAGT1, ADAMTSL3, HEG1, HSPB9, PRIM1, TMEM52, PCSK6, CDCA3, NANOS2, ADGRG6, CCDC181, ELF1, PACC1, WSB1, LIPA, DGKA, POFUT1, ENPP2, ATP11A, TNC, JSRP1, RNF207, KDR, PAGR1, MIGA1, MROH6, HSPA2, PABPN1, CAVIN2, CALHM5, AOC2, RPAP3, ZNF141, CRISPLD1, ZNF358, ADAM33, AMOTL2, GDPD3, P2RY12, PTPRJ, CYB561D2, OCLN, BMP8B, SPOCK3, AGPAT2, SLC12A4, MEGF10, ALLC, DCHS1, SLAIN1, P2RY11, DOK3, TBC1D12, MAN2A2, STARD6, DHRS9, BORCS8, SPTBN5, DNAJB1, NOP58, KLF11, TRAM1, ZNF814, PCDHA6, LTK, ARMH1, SBSN, FRMD4B, CERS2, FXYD2, NBPF3, QTRT1, TUBB4A, TRAM1L1, FAM229A, ABCA8, PLEKHH1, AMH, MSX1, TTLL11, ZC3H11B, C21orf91, STAP2, GPR17, OLR1, SH3TC2, KLHL11, PEX1, FADD, RNF13, HGFAC, STK36, ERMN

Column: 13041_2021_832_MOESM4_ESM.xlsx-Maximum_vs_Minimum-Gene_ID
Caption: differentially expressed genes (16 up-regulated and 22 down-regulated) in MIN vs autopsy; 325 DEGs (22**4**)  Additional file 4. List of significantly altered genes analyzed by DESeq 2
Genes (567): GPR62, RASSF2, AMER2, CA14, SMIM24, GCA, CLK1, HTATIP2, DNAH6, CARNS1, B3GNT4, TAF7L, GPR83, FAM221A, ZNF536, ADAMTS3, FAM107B, MATN4, USP54, PADI2, ANKRD40, FAM162B, SYPL1, MYOT, ZNF621, PTPDC1, FAM209B, LAMP2, HHIP, TRIB3, SHTN1, NMU, VAMP3, AQP1, TMEM235, DHRS7C, FFAR1, FFAR4, PREX1, EVI2A, KCNK10, EFNA1, LRP2, CCNE2, DOCK10, SMIM5, CNKSR3, ACTC1, RTKN, TMEM140, SYNE3, TMEM278, HDC, DNAH17, LRRC63, SPOCK3, CCDC184, MCAM, SERPINB1, TRIM59, FKBP11, WHRN, TMEM125, OLIG2, TMEM144, PIP4K2A, RAPGEF5, ENPP2, DDX47, CCDC120, PLIN3, SELENOP, CREB5, RPS6KA1, SPSB1, CERS2, TMCC3, PLAAT3, EFNA3, WDFY2, SCN5A, KCNJ6, HMSD, DPYD, HBEGF, PSPN, ANLN, C8orf90, PDE8A, CCNO, ABCA2, SH3BP4, CNDP1, LRIG3, CAPN13, BTBD16, CD55, QDPR, PRRG1, JADE3, TJP2, TBC1D2, SOWAHA, GJC2, SPON2, SDK1, RNF208, PLLP, DNM2, CDK6, LPAR1, TGFB3, HK2, PTK6, CDC42EP2, LIPA, MORN1, LGR5, DNAJC30, SLC22A9, CD44, FAM222A, PIK3C2B, MYO9B, AMPD3, CPM, ADAMTS4, PLCL1, RFFL, LIMA1, PRR36, SLC35D2, WSB1, CTXN3, RNF125, HPN, EMP1, ADAMTS14, FAM124A, FANCB, NPC1, SOX8, FAM53A, TMC7, OBSCN, LDB3, SYNJ2, DMRT2, TMC6, LAMA2, CALB2, LRRC61, RDX, MLKL, TP53TG5, MAP7, RSPH14, BMP3, LITAF, MTUS1, FYCO1, ASB2, SEMA4C, ADIPOR2, HSPA2, LTK, RDH16, CHST6, CLDND1, STRA6, RNF13, GSG1, PIEZO2, FUT1, USH1C, CD9, MICALL1, CAPN3, ITGA2, ENOX2, ARL9, PAX2, TRAF1, ERBB3, TMEM139, DLX5, ANGPTL2, GPRC5B, AOPEP, FXYD7, CYP46A1, GOLGA7, C21orf91, CPOX, VRK2, KIF13A, PLD1, TPPP3, KIAA1755, PRIMA1, TMEM38B, MUC19, LAYN, CA9, SPP1, TGFA, MOBP, HIP1, LRRC1, SEMA4D, CRYAB, COL9A3, SOX10, NINJ2, CYTH1, RGL4, WFIKKN1, PLP1, POU2AF1, CDKN1C, DUOXA1, DYSF, MYL7, COL4A5, VWA1, NDRG1, FGF1, CD82, LKAAEAR1, PDE1B, TJAP1, CLIC4, KIF6, TRIM22, PRTN3, CDH19, GREM1, DBNDD1, TLE4, CCN2, CARTPT, EMILIN2, DBNDD2, TAGLN, JAM3, CDC42EP1, BCAS1, GPR150, BACE1, PROK1, NIPAL4, MAG, RNASE1, LY6H, CERCAM, RELN, CDR2L, GAL3ST1, TRIM62, MAP4K5, SLC5A11, PMP22, TMTC4, ANO4, SETD9, ASGR2, AKAP19, COL9A2, NDE1, ZDHHC9, TSPAN15, IP6K3, PNCK, ERF, SLC31A2, CLDN11, NEUROD1, PCSK6, GIPR, DEPTOR, ABHD14A, SLC7A3, EDIL3, NNMT, MYRF, RBP7, MAGT1, SFRP1, C10orf90, PLPP2, SHISA2, KCNH8, TMEM273, OPALIN, PTK2, SLCO1A2, ZFP57, ARL6, LDLR, AKAP3, PAIP2B, RHBDL2, TMEM63A, CHST3, HPS5, C6orf141, PSMC3IP, HPCAL1, RS1, PDGFD, SUN2, GJB3, TRPM6, UNC5C, TP53AIP1, WIPF1, MND1, GALNT15, ST18, STARD9, ERMN, CFTR, NFASC, DMRTA2, SLC26A9, LLGL1, SEPTIN10, CD22, GINS4, FLNB, GAB1, CNTNAP4, KEL, CLMN, CPS1, PPP1R14A, PIANP, RHOU, MAFK, COL5A2, CDK18, GPD1, FRYL, DLL1, BRCA1, PRR18, SLC25A13, DDX39B, AIF1L, SLC44A1, PRRT1, PHLDB1, NGFR, SNX1, C1QL2, FA2H, TTYH2, NCBP3, BOK, MAN2A1, GYPE, CBR1, EFHD1, SGK2, FAM53B, MOSPD2, TMEM165, PKP3, SELL, NEK3, SCD, DAPK2, ALAD, ARHGEF10, MVB12B, PXK, SHC4, CLN8, DOCK5, ARHGAP22, KIF13B, WDR5B, TBC1D12, YJEFN3, TRIM29, SLC13A3, PNMA8B, SVEP1, GPR37, MINDY1, TMEM52, YBX1, S1PR5, KRT5, MMP17, OXGR1, FREM3, SEPTIN4, ARHGEF37, TMBIM1, ATF3, BMP8B, ADARB2, CMTM5, DDR1, KCNJ2, DUSP10, JPT2, NR1D1, INTS13, SH3TC2, H2AC6, TTLL11, PLOD3, ENPP6, RTP5, PLXNB3, THEMIS2, BRDT, TANC1, PSEN1, AMOTL2, ARHGEF33, GAB2, MOB3B, CLCA2, FOXP1, ST6GALNAC3, BEST1, AGPAT4, AZU1, SIK3, GLIPR2, ERLN, CGN, FRMD5, PRR5L, ADAMTS1, CECR2, WFDC2, SLC45A3, SHROOM4, MOG, GJB1, PPM1D, DIP2B, CLCA4, ZBTB5, SERPINA5, EFS, SH3D19, ZBTB18, CAVIN1, ABHD17B, WIPF3, ZEB2, ABCA8, TNC, ALPK1, SLC12A2, SPATA13, GRP, SCTR, IQGAP1, TF, ELAPOR2, TYMS, SGK1, SLFN5, ACSL1, ZBED3, PDE1C, MBOAT1, NHLH2, ADGRE2, CADM4, RASGRP3, CTNNA3, SEC14L5, SLC22A15, DEPDC7, RASL12, ATP10B, PTPRH, MAP4K4, IFIT2, LACC1, SLC4A2, TMEM98, CSF1, PPFIBP2, UNC5CL, TSPAN8, SLCO3A1, ELOVL1, POC1B, UNC5B, FRMD4B, SERPIND1, RBBP8NL, MAGEC3, PLEKHH1, MYO1E, GALNT6, UGT8, REEP3, SYNGR2, PTTG1, KLHL32, CHAF1B, FAM241A, KLK6, TRAK2, CNTN2, MBP, CFLAR, ENOSF1, FLNC, VAMP2, CFL2, NKX6-2, MYO1D, SEMA6A, PLEKHG3, PTP4A2, CNP, FOLH1, LY6D, SLC6A9, CNTF, ASPA, DAAM2, TESK2, PTGES3L, ANXA4, PACC1, LSS, CYB5R2, P2RX7, SBNO2, GLTP, LMTK1, RNF213, LDLRAP1, PDE6B, FGFR2, LLGL2, SLAIN1, TMTC2, POPDC1, COL5A1, CTXN2, ANXA9, SGMS2, UACA, BAMBI, TRPA1, SPTLC2, HOXD1, SEMA3B, COL10A1, MINDY4, CEP85, LIPE, GLDN, SEPTIN8, ICOSLG

Column: 13041_2021_832_MOESM4_ESM.xlsx-Maximum_vs_Minimum-Gene_Name
Caption: differentially expressed genes (16 up-regulated and 22 down-regulated) in MIN vs autopsy; 325 DEGs (22**4**)  Additional file 4. List of significantly altered genes analyzed by DESeq 2
Genes (570): LIPE, SLC22A15, AGPAT4, TMEM278, TANC1, DLL1, CDR2L, LAMP2, FAM107B, TNC, TRIM22, AMER2, RSPH14, KRT5, ARL6, SGK1, MVB12B, SERPIND1, SGK2, SLC31A2, TTLL11, RPS6KA1, LY6H, DNAH17, TMEM98, FRMD4B, SEMA4D, MAGEC3, FA2H, ABHD14A, DUSP10, NFASC, GJB3, MCAM, NPC1, MYRF, DMRTA2, SYNGR2, FOXP1, GPR37, CERS2, PIK3C2B, SLC26A9, PDE1B, TRAK2, SMIM5, RS1, GPR62, CMTM5, CYP46A1, KEL, TGFB3, CHST3, PPM1D, LTK, SH3D19, CTXN2, DBNDD2, CNP, ACSL1, VRK2, EFNA3, GPR150, FGF1, NKX6-2, MAP4K4, ADAMTS1, SPTLC2, TRIM29, LRP2, ABCA2, EFNA1, SLC25A13, RELN, DAAM2, GJC2, MOBP, NDE1, TLE4, NR1D1, CDK18, GINS4, GLIPR2, OXGR1, MBOAT1, TMEM273, TP53AIP1, MUC19, PDE6B, USP54, LRIG3, GAL3ST1, EFS, CCN2, CADM4, FAM241A, FAM162B, PTP4A2, WHRN, TRAF1, OPALIN, VWA1, ABHD17B, TMCC3, BMP3, DMRT2, RTKN, IFIT2, PROK1, AQP1, CD55, PRTN3, GAB2, CFLAR, MAGT1, KLHL32, TMEM165, CLCA2, CLK1, C6orf141, THEMIS2, WFIKKN1, ERBB3, IP6K3, KIF13B, CLN8, HIP1, MAFK, CNKSR3, B3GNT4, DNAJC30, GLTP, PDGFD, SLC5A11, MINDY4, SYNE3, ENOX2, SCD, CPS1, TMEM125, CA14, CLIC4, MAG, EMILIN2, RNF13, DOCK5, TMEM139, GYPE, CNTN2, JAM3, ANKRD40, MORN1, SHC4, SOX10, FGFR2, PRIMA1, PSMC3IP, CALB2, ENOSF1, CYB5R2, IQGAP1, TSPAN8, BMP8B, SYNJ2, PNCK, MOG, FAM221A, DUOXA1, SBNO2, C21orf91, HK2, SELL, FREM3, MAN2A1, PLD1, TMBIM1, PLIN3, TMTC2, BAMBI, CGN, FFAR1, MYO1D, BTBD16, CNDP1, ANO4, SUN2, SLC7A3, TRIM59, TRPA1, OTUD7B, RHOU, SERPINA5, COL10A1, RNF213, CPOX, PRAG1, NIPAL4, ARHGEF10, NGFR, TTYH2, CDC42EP2, ENPP6, DLX5, TMEM52, ADARB2, RDH16, C1QL2, ARHGAP23, MBP, PTPDC1, KCNJ2, WIPF1, HPS5, PNMA8B, KIAA1755, DEPDC7, DNM2, ZBTB18, MOSPD2, SELENOP, PTGES3L, CFTR, RNASE1, SCTR, MYO18A, ZFP57, SDK1, ASPA, FFAR4, PRRT1, FUT1, CNTF, RNF125, FAM124A, PLOD3, TBC1D12, RGL4, LLGL2, RDX, SPATA13, CCNE2, SPSB1, BACE1, MATN4, KCNK10, SPON2, TMEM63A, GCA, RASGRP3, MTUS1, NHLH2, CRYAB, TJP2, TESK2, PRRG1, ENPP2, COL9A3, KIF6, HPN, ADIPOR2, FAM222A, DEPTOR, EFHD1, ELOVL1, CNTNAP4, DPYD, TJAP1, GJB1, PADI2, CECR2, CD44, PXK, FOLH1, TRIM62, LDB3, PCSK6, CARTPT, LKAAEAR1, SLC4A2, VAMP3, GOLGA7, CAVIN1, MAP7, RFFL, SH3BP4, PPP1R14A, ZBED3, PRR5L, ARHGEF37, SVEP1, POU2AF1, WSB1, UNC5C, FYCO1, TMEM38B, LRRC1, ZNF536, NDRG1, TYMS, LRRC61, AOPEP, FANCB, ST18, TBC1D2, S1PR5, CD82, HBEGF, DIP2B, COL9A2, CERCAM, GPD1, LITAF, P2RX7, SOX8, CD9, ATF3, ASB2, GALNT6, SLCO1A2, ANXA9, AMOTL2, WIPF3, PMP22, ALAD, ADGRE2, LRRC63, SMIM24, SOWAHA, HSPA2, YJEFN3, QDPR, SHROOM4, GSG1, ZBTB5, SEMA6A, EMP1, LIPA, VAMP2, FLNC, ALPK1, LIMA1, CA9, TRPM6, GPRC5B, EDIL3, RBP7, CLDND1, WDR5B, TMEM144, AMPD3, LDLRAP1, MYO1E, KCNJ6, NEK3, TMEM235, NCBP3, CDK6, CDH19, ICOSLG, HHIP, CBR1, NMU, JADE3, GALNT15, PSEN1, PTK6, NINJ2, ZNF621, SH3TC2, HTATIP2, PKP3, GIPR, MINDY1, KLK6, ANLN, COL5A2, CTNNA3, MYO9B, MND1, ERF, FRYL, TRIB3, RAPGEF5, WDFY2, RHBDL2, COL5A1, TSPAN15, SGMS2, SHISA2, SNX1, ZEB2, DHRS7C, CLCA4, ATP10B, CD22, CLMN, NEUROD1, BCAS1, PLEKHG3, LGR5, TMEM140, PTPRH, FXYD7, ADAMTS3, PLAAT3, ADAMTS4, MYL7, GPR83, ANGPTL2, LACC1, PDE8A, PAIP2B, HDC, PTK2, BRDT, SLFN5, CPM, COL4A5, SLC13A3, HPCAL1, SPOCK3, RASSF2, PAX2, PLXNB3, CCDC120, GAB1, CAPN13, MYOT, AKAP3, PLEKHH1, LMTK1, CLDN11, ST6GALNAC3, ZDHHC9, GRP, WFDC2, ASGR2, TMTC4, LLGL1, SERPINB1, SEPTIN4, CCDC184, REEP3, H2AC6, DDR1, SETD9, C10orf90, FAM53B, ERMN, TXNIP, TPPP3, PIP4K2A, SIK3, LY6D, CYTH1, RNF208, AIF1L, MICALL1, SEMA3B, PACC1, LAMA2, ADAMTS14, POC1B, SEPTIN10, POPDC1, GPIHBP1, DYSF, PLPP2, PLCL1, HOXD1, ARHGAP22, EVI2A, DLGAP2, BRCA1, KIF13A, KCNH8, FRMD5, UGT8, INTS13, LSS, UNC5B, PREX1, UNC5CL, DOCK10, LAYN, DNAH6, CSF1, MAP4K5, CAPN3, STRA6, GLDN, SPP1, LPAR1, CCNO, TMC6, SEMA4C, PLP1, OLIG2, SLCO3A1, PIANP, ARL9, HMSD, SHTN1, SLC22A9, CFL2, ITGA2, SLC12A2, TAF7L, PSPN, SEPTIN8, SLAIN1, PDE1C, SLC35D2, STARD9, USH1C, SFRP1, OBSCN, CDC42EP1, LDLR, PRR18, NNMT, ABCA8, TF, TMC7, MMP17, PTTG1, CREB5, SLC6A9, DBNDD1, YBX1, MOB3B, FAM209B, PPFIBP2, MLKL, ELAPOR2, CARNS1, SLC45A3, UACA, AKAP19, SCN5A, DAPK2, RBBP8NL, ACTC1, CEP85, DDX47, TP53TG5, ERLN, TGFA, CHAF1B, CHST6, TAGLN, RASL12, DDX39B, BEST1, SLC44A1, PHLDB1, BOK, ARHGEF33, SEC14L5, PIEZO2, PLLP, FKBP11, FLNB, FAM53A, CTXN3, AZU1, SYPL1, GREM1, CDKN1C, ANXA4

Column: 13041_2021_832_MOESM6_ESM.xlsx-Group_1_Minimum_vs_Autopsy-Significantly_altered_expression_found_in_Cuffdiff_DESeq2_EdgeR
Caption: summary is provided in the Fig. 2A. Cuffdiff analysis revealed 38 differentially expressed genes (1**6**)  Additional file 6. List of common genes found significantly altered in all three softwares
Genes (6): NOMO3, GSDMB, HSPA1B, NPIPA5, HBB, SERPINH1

Column: 13041_2021_832_MOESM6_ESM.xlsx-Group_1_Minimum_vs_Autopsy-Gene_Name
Caption: summary is provided in the Fig. 2A. Cuffdiff analysis revealed 38 differentially expressed genes (1**6**)  Additional file 6. List of common genes found significantly altered in all three softwares
Genes (5): SERPINH1, NOMO3, GSDMB, NPIPA5, HBB

Column: 13041_2021_832_MOESM6_ESM.xlsx-Group_3_Maximum_vs_Minimum-Significantly_altered_expression_found_in_Cuffdiff_DESeq2_EdgeR; 13041_2021_832_MOESM6_ESM.xlsx-Group_3_Maximum_vs_Minimum-Gene_Name
Caption: summary is provided in the Fig. 2A. Cuffdiff analysis revealed 38 differentially expressed genes (1**6**)  Additional file 6. List of common genes found significantly altered in all three softwares
Genes (154): ATF3, CD9, AIF1L, TNC, SEMA6A, WSB1, SOX10, FAM222A, MOG, NDE1, ZDHHC9, SH3TC2, LDLRAP1, CNDP1, LAMP2, TF, FAM107B, PIEZO2, PLLP, TMEM63A, ABCA8, ICOSLG, CLCA4, CLIC4, ARHGEF37, SPP1, CNTN2, ZFP57, CD22, FRYL, CAPN3, TJAP1, C10orf90, PLD1, LRP2, DBNDD2, OPALIN, GAL3ST1, EFS, MAN2A1, DOCK5, GPR37, SFRP1, GLTP, NPC1, CREB5, ANLN, TJP2, GALNT15, PDE1C, PRR18, CDH19, CYB5R2, DMRT2, TMEM98, PAIP2B, TYMS, S1PR5, MAG, C21orf91, RASGRP3, ENOSF1, FA2H, BOK, LDB3, CERS2, MAP4K4, SEPTIN4, ZNF536, CDKN1C, MOSPD2, ABCA2, LACC1, FRMD4B, KIF13B, FOLH1, MTUS1, FGF1, ENPP6, ACSL1, DNAH17, CALB2, SGK2, TSPAN15, PXK, COL4A5, MOBP, GLIPR2, SLCO1A2, ST18, KCNK10, PRR5L, ENPP2, GPD1, KLK6, DYSF, SYNGR2, ADAMTS1, SLC44A1, CDR2L, TMEM278, KCNH8, PLP1, SYNJ2, PCSK6, TMCC3, PDE8A, SEMA3B, SLC5A11, WIPF1, DOCK10, TMEM235, LITAF, TMTC4, MCAM, ERMN, REEP3, MAP7, PLEKHH1, SLAIN1, TMEM144, CRYAB, PRIMA1, PTPRH, PHLDB1, SEMA4D, LAYN, CFL2, CLDN11, ELOVL1, NKX6-2, BCAS1, GLDN, ASPA, UGT8, GRP, SLC26A9, DAAM2, TGFA, TTYH2, LTK, MYO1D, AQP1, USH1C, STARD9, P2RX7, CMTM5, PIP4K2A, COL5A2, RASSF2, SLC45A3, GJB1, TMTC2, CARTPT

Column: 13041_2021_832_MOESM6_ESM.xlsx-Group_2_Maximum_vs_Autopsy-Significantly_altered_expression_found_in_Cuffdiff_DESeq2_EdgeR; 13041_2021_832_MOESM6_ESM.xlsx-Group_2_Maximum_vs_Autopsy-Gene_Name
Caption: summary is provided in the Fig. 2A. Cuffdiff analysis revealed 38 differentially expressed genes (1**6**)  Additional file 6. List of common genes found significantly altered in all three softwares
Genes (105): GSDMB, TMTC2, HSPB1, CYB5R2, MAG, HBB, SLAIN1, HSPA1B, SLC12A2, NQO1, MOB3B, GPD1, SPTLC1, SLC25A41, LDB3, PRR18, CLDN9, SYPL1, ATXN7L2, SLC45A3, TF, KDR, ENPP4, LPCAT2, SGK2, MROH6, NOP2, GALNT15, SLFN5, GLDN, CD82, SH3TC2, KLHL32, CARNS1, ITGB1, CC2D1A, DHRS9, SGK1, CX3CR1, WDR44, DGKA, IGFBP5, COL4A5, LAMP2, ABCA8, ENPP2, C21orf91, FRMD4B, NOMO3, TTYH2, ANLN, TMTC4, GCLC, PTPRJ, EDIL3, ITM2A, MOXD1, KCNK10, PLPPR1, S1PR5, MOSPD2, GJB1, CMTM5, ENDOD1, GLIPR2, FGF17, FAM107B, NET1, SYT11, MEGF10, ENPP6, SPOCK3, CCN2, NPIPA5, FAM133A, FOLH1, ABCA7, UGT8, AMOTL2, CRISPLD1, TSPAN15, CNDP1, REEP3, ST18, PLLP, CD9, CARTPT, MCAM, MSX1, SPR, OPALIN, TGFA, HSPA1A, DOCK10, MAGT1, TNC, ATP11A, TGFBR2, GPR37, TCOF1, NXPH2, PLP1, TMCC3, KCNH8, NPC1

Column: 13041_2021_832_MOESM6_ESM.xlsx-Common_genes_between_Group_2_3-ABCA8
Caption: summary is provided in the Fig. 2A. Cuffdiff analysis revealed 38 differentially expressed genes (1**6**)  Additional file 6. List of common genes found significantly altered in all three softwares
Genes (48): MCAM, TF, TTYH2, GPR37, CD9, DOCK10, CYB5R2, GJB1, SLC45A3, CNDP1, LDB3, CARTPT, GLIPR2, SLAIN1, SH3TC2, GPD1, LAMP2, FRMD4B, S1PR5, TSPAN15, MOSPD2, SGK2, PLLP, CMTM5, REEP3, KCNK10, ST18, ANLN, GALNT15, KCNH8, TGFA, TNC, COL4A5, PRR18, UGT8, GLDN, NPC1, C21orf91, FOLH1, ENPP6, TMTC2, TMTC4, ENPP2, FAM107B, MAG, OPALIN, PLP1, TMCC3

Column: 13041_2021_832_MOESM7_ESM.docx-0-Gene
Caption: (RT-PCR) was performed to validate the differentially expressed genes using specific primers (Additional file **7**)  Additional file 7: Table S1. List of primers used in the study
Genes (7): KCNK10, HPRT1, CARTPT, GPR37, MOBP, CCN2, TNC

Column: 13041_2021_832_MOESM3_ESM.xls-Minimum_vs_Autopsy-gene_id
Caption: RNAseq read summary is provided in the Fig. 2A. Cuffdiff analysis revealed **3**  Additional file 3. List of significantly altered genes analyzed by CuffDiff
Genes (29): CHI3L1, NELL1, C2orf92, TRIM29, ADGRE5, HBA2, HSPA1A, GSDMB, MKNK2, SPR, GAGE10, CD36, H2BC21, KRTDAP, HBB, DHRS9, NOP2, NPIPA5, CRYAB, CDKN1A, SERPINH1, CD22, NXPH2, NFKB2, BAG3, H2AC6, NOMO3, PPBP, HSPA1B

Column: 13041_2021_832_MOESM3_ESM.xls-Minimum_vs_Autopsy-gene
Caption: RNAseq read summary is provided in the Fig. 2A. Cuffdiff analysis revealed **3**  Additional file 3. List of significantly altered genes analyzed by CuffDiff
Genes (29): HBB, NOMO3, CHI3L1, CD22, DHRS9, KRTDAP, NOP2, HSPA1B, H2AC6, BAG3, NXPH2, GAGE10, C2orf92, HBA2, CRYAB, CD36, PPBP, NFKB2, MKNK2, CDKN1A, TRIM29, NPIPA5, HSPA1A, GSDMB, H2BC21, FCGBP, NELL1, SERPINH1, SPR

Column: 13041_2021_832_MOESM3_ESM.xls-Maximum_vs_Autopsy-gene_id
Caption: RNAseq read summary is provided in the Fig. 2A. Cuffdiff analysis revealed **3**  Additional file 3. List of significantly altered genes analyzed by CuffDiff
Genes (293): LPCAT4, FRMD4B, GPD1, NPIPA5, ALOX5AP, ABCA8, ABI3BP, SUPV3L1, CD9, TMEM38B, S1PR5, ABHD17B, METTL26, WIPF1, H1-2, TEK, PRKCH, DOCK5, C21orf91, AGTPBP1, ELAPOR2, TCOF1, CD55, CCN2, DOCK10, DRC11, TMEM278, SYT11, LDB3, SORCS2, SLAIN1, CFL2, MAG, BPNT1, SGK1, HSPA1B, KDR, STRN, PLD1, ANKRD44, KCNK10, CX3CR1, NXPH2, ARFGEF2, SLC25A41, ICOSLG, ELOVL5, MAP9, MIGA1, ANKRD13D, CYB5R2, CARTPT, QTRT1, TNNT2, SLC22A15, KCNH8, WDR44, IGSF11, PLP1, ST8SIA3, WASHC4, BTAF1, SYPL1, SLC25A39, KCTD12, FGF17, CMTR2, FSD1, NPIPB12, LY6H, NEIL1, TGFBR1, MROH6, TMTC2, PRR18, PACC1, SOCS6, TMEM98, LAMP2, COL4A5, CNDP1, GJB1, MEGF10, CC2D1A, HSPB1, WSB1, MLXIPL, CTSS, ATP11A, MOSPD2, RAPGEF5, CRISPLD1, SEMA3G, NMT1, MOXD1, TMEM81, GALNT15, NQO1, P2RX7, CARNS1, ENPP6, ATP10B, FASTK, ANLN, RASGRP3, NCAM2, FOLH1, CNTNAP4, TESPA1, ZDHHC9, LDLRAD4, SLC12A6, CMTM5, SLC25A13, UGT8, GCLC, SLFN5, KLHL4, TNC, NPC1, HBA2, PGM5, ABCC8, CTSO, LPCAT2, TGFBR2, ITM2A, MSX1, SPR, HBB, CTIF, CEBPD, MYO1D, SPTLC2, PIANP, PIEZO2, PIGN, SPTLC1, HAPLN4, C1QL3, LAYN, TNFRSF25, HSF4, HPCAL1, HELZ2, LUC7L3, SPINDOC, GLDN, NKX6-2, PDE8A, CUEDC1, ENPP2, ABCC4, FAM193B, SLC12A2, AMOTL2, SPATA13, MRPL41, MICALL1, TRMT1, NAT14, OLR1, NKAIN2, NOMO3, ZNF708, SLC45A3, CCDC34, HYCC1, SNX30, VCAN, MOBP, PTPRJ, SLFN11, AGA, CACNA1A, FAM133A, DGKA, PDE6B, UNC5B, REEP3, PPP1R12A, SLC11A2, YIPF5, TTYH2, APLNR, CHAC1, TMEM123, SERPINH1, KLHL32, GALNT6, STEAP2, PXK, ITGB1, MCAM, PRKDC, NET1, DIP2B, ATXN7L2, PLPPR1, CLK1, TMEM235, FAM107B, ST18, LANCL1, MAN2A1, DHRS9, EPHB6, ELOVL1, MARCHF1, PLLP, GTF3C1, ADGRE5, COL9A2, CA14, BRD4, LIPE, RNF208, CLDN9, SH3TC2, SEMA6A, DEPDC7, OPALIN, TMCC3, CACNG2, TF, CAV1, CLASP2, CLIC4, CREB5, CDC42EP1, POLE, WIPF3, EDIL3, C5orf15, GPR37, MOG, TGFA, CD82, MOB3B, THBS2, CDH19, B4GALNT4, RBP7, ENDOD1, GLIPR2, SGK2, ACAP2, GIMAP6, MKNK2, HSPA1A, GCA, FKBP5, FA2H, PRR36, SEMA4C, ASB2, EPSTI1, SPOCK3, GNAI1, SLCO4A1, TSPAN15, IFNGR1, IGFBP5, GSDMB, SLCO1A2, DNAJC6, JAK3, TBC1D26, MAGT1, MYLK, RBM3, CAVIN1, PTPRC, SERINC5, BAG3, PRR5L, ZNF692, TMTC4, ERG, RASD1, G3BP2, SEPTIN10, ABCA7, CORO1C, MNDA, CD44, NOP2, CPT1C, ENPP4, PDE1C, ARMH1, TMEM209, DPY19L4
